Paper: PMC10847768
Gene lists read by software from the paper's tables and supplementary files (Rummagene). Names were converted to human gene symbols, whatever the organism studied; row order is not kept.

Column: main.nxml-Table_2-Soluble_immune_checkpoints_pg_mL
Genes (13): BTLA, CD27, CD274, CD28, CD40, CD80, CD86, CTLA4, ICOS, PDCD1LG2, TNFRSF14, TNFRSF18, TNFSF18

Column: main.nxml-Table_3-Soluble_immune_checkpoints_pg_mL
Genes (12): BTLA, CD27, CD274, CD28, CD40, CD80, CD86, CTLA4, PDCD1LG2, TNFRSF14, TNFRSF18, TNFSF18

Column: main.nxml-Table_4-Soluble_immune_checkpoints_pg_mL; main.nxml-Table_5-Soluble_immune_checkpoints_pg_mL; mmc2.docx-0-Biomarker
Genes (18): BTLA, CCL5, CD163, CD27, CD274, CD28, CD40, CD80, CD86, CTLA4, FAP, ICOS, IL10, MRC1, PDCD1LG2, TNFRSF14, TNFRSF18, TNFSF18

Column: main.nxml-Table_6-Biomarker
Genes (5): CCL5, CD163, FAP, IL10, MRC1
